Paper: PMC8916863
Source: Rummagene, which extracts columns of genes from supplementary tables. Genes are given as human symbols even where the study used another organism, and not in the table's order.

Column: OMCL2022-3665617.nxml--Unnamed_0
Caption: importance of weights in the prognosis based on 9 survival-related GRmRNAs. As shown in **Table 2**  The quantified importance of prognostic glycosylation-related messenger RNAs by machine learningALG8CSNK1DDCTN4DCTN6F8FUCA1NAPGUBA1UBB
Genes (9): ALG8, CSNK1D, DCTN4, DCTN6, F8, FUCA1, NAPG, UBA1, UBB
